Paper: PMC13594238 (part 2 of 5)
Gene lists read by software from the paper's tables and supplementary files (Rummagene). Names were converted to human gene symbols, whatever the organism studied; row order is not kept.

Column: 41419_2026_9000_MOESM1_ESM.pdf-82-TMEM235
Genes (35): AMDHD2, BCAS4, CPNE2, CROCC2, CYP7A1, DEFB132, EFNB3, EPAS1, FTSJ1, GPR21, GPR39, HPGD, HTR1A, ITGB3, LTA4H, MOB2, MRPS35, NECAP2, NSUN2, NSUN4, OTOA, PDCD1, PTGR1, PTP4A1, RERGL, SCGB1D4, SLC32A1, SMIM12, SORBS1, SOX2, SPINK8, TENT5C, TEX50, TTC12, TUBB4B

Column: 41419_2026_9000_MOESM1_ESM.pdf-83-LBHD2
Genes (36): APBA2, ATE1, CEMIP, CFAP97, CRH, DSG1, EMP2, FAM13B, GLT1D1, GREM1, HMGCS2, LEFTY1, LSM3, MARCHF7, MCTP1, MSMB, NCEH1, NDUFA1, NHS, OR10D3, OR10G4, P4HA2, PLA2G10, PPP1R1C, PSMB8, RRP15, SF3A1, SLC30A1, SLC30A9, SPATA1, SREBF2, TANC1, TMPRSS2, TNFSF12, ZNF346, ZNF561

Column: 41419_2026_9000_MOESM1_ESM.pdf-84-CYP8B1
Genes (36): ACSM3, AKAP11, ANKRD55, ARPC1A, ASPDH, DDIAS, DUOX2, EIF3M, FAM90A26, FBXL12, FRMPD1, GPR6, GXYLT2, ID2, IER2, IQCF1, ITPRID1, LGALS3BP, LIPK, LRATD1, NPIPB3, POM121L2, RPS21, SEC22B, SLC25A47, SLC39A6, SP5, SPPL2C, STRIT1, TAS2R41, TCOF1, VAMP5, YBX2, ZFR2, ZNF493, ZNF879

Column: 41419_2026_9000_MOESM1_ESM.pdf-85-ATP5MC3
Genes (34): ATP6V0E2, BRWD3, CAGE1, CHST1, CIMAP1B, CLPSL1, COX6C, DNAJA4, FAM81A, FNDC3B, FOXG1, FSBP, GET3, GRPR, H4C7, HAAO, HERC6, INPP5D, KIR3DL3, LETMD1, LMCD1, MRFAP1L1, NEK7, NKX2-5, OMP, PIWIL2, REEP2, SPP2, SYCP2, TENT5D, THSD7A, UBR1, USP6, WFDC8

Column: 41419_2026_9000_MOESM1_ESM.pdf-86-LY6G6D
Genes (35): AFAP1, ANLN, CAVIN4, CCDC13, CD79B, CRPPA, DAP3, FABP6, FAM131C, FGF23, GNG3, GPR160, H3C11, HOXB3, HOXB5, HSPA6, IBSP, IQCC, IWS1, KLRF1, KRTCAP2, MAT2B, MRPS28, MS4A13, MYL2, NKX6-2, RDH13, RTP3, SLC39A8, SULT1A1, TAF2, UBE2E2, USP49, WNT8B, ZNF680

Column: 41419_2026_9000_MOESM1_ESM.pdf-87-IRX4
Genes (35): ASPNAT, BANK1, CCDC88A, EBLN2, FKBP8, GAS2L1, GINS4, HEATR1, ILDR2, KAT2B, KCNK4, LPAR3, LYRM1, MGAT2, MYMK, MYO1H, OR11H6, OTOP2, PELO, PIWIL4, PRR15, RAPGEFL1, RBMXL2, RNF113B, RNF223, SLC30A5, SMN2, TIGIT, TMPRSS7, UCHL3, VMP1, ZBTB47, ZFYVE26, ZNF107, ZNF484

Column: 41419_2026_9000_MOESM1_ESM.pdf-88-THRA
Genes (34): ANKRD30A, CA10, CCR3, CHST13, COL4A5, COPRS, CYP3A5, DCN, E2F2, EPHB6, GBX1, GTF2F1, H2AC8, HCFC1, HECTD1, HSPA1L, IL10RB, KIF1C, KRIT1, MRFAP1, NEUROG1, PITRM1, PPP1R13B, PPP1R14A, PPP2R5B, SETD1B, SHKBP1, SLCO4A1, SRF, STMN3, TM2D1, TTLL3, VSIG10L2, ZCCHC17

Column: 41419_2026_9000_MOESM1_ESM.pdf-89-CARD17
Genes (35): ALKBH6, ASL, C11orf65, CASK, COL9A2, COLGALT1, DEF6, ENHO, FUOM, GDE1, GNB1, HEXIM2, HNRNPCL4, HSPA1B, KCNA1, KCNMB1, LIG3, LRMDA, MANBA, MCEE, MTCH2, NAT2, OR9Q1, PURG, RFC3, SAMD9L, SERPINF1, STK38, SYT12, THG1L, TMEM63A, TXNL4B, ZNF215, ZNF578, ZNF792

Column: 41419_2026_9000_MOESM1_ESM.pdf-90-VASP
Genes (36): ATG14, ATP6V1G2, CDC42EP2, CNN3, DES, ETFDH, FFAR2, H2BC15, IFIT3, IL17RE, IL27RA, IQCJ-SCHIP1, KLC2, MAGED1, MS4A4E, ODR4, OR8D1, PABPC1, PDS5B, PGC, RPL18A, RRBP1, RRM2, SLC25A52, SMIM10L1, SPATA7, SPMIP5, STAU1, SVOP, TEX10, TGFB1I1, TMT1B, TP53TG5, UNC5A, YLPM1, ZSWIM4

Column: 41419_2026_9000_MOESM1_ESM.pdf-91-ZNF737
Genes (36): AFP, AGA, AGXT2, C1QA, CACNA1E, CAMK1, CDC73, CNPY1, CXCL9, DNAJC5, ECE2, ELOVL5, FRZB, GCA, GLUD2, HS6ST1, IGF1R, IGFLR1, LONRF1, LRRC75B, MOGAT1, NMS, OAZ1, OR56B1, PI4KB, PPP1R26, SDS, SEMG1, STRA8, TANC2, TESK1, TFEB, TMEM210, TPT1, TRAPPC4, TXLNA

Column: 41419_2026_9000_MOESM1_ESM.pdf-92-GLS
Genes (35): ADPRH, ADSL, BCL2L1, BCL2L14, CD38, COPB2, CTIF, DCBLD2, DHRS11, DLL3, DMRT3, F2RL1, FRG1, GJA3, GPR25, H2AC25, KCNG4, KLRK1, LIN7A, LRRN3, MBNL3, MRPL19, PGA3, PIGH, PLEKHN1, PRMT9, RASGEF1A, SELENOI, SOWAHD, TCEAL4, TGFB2, TMEM87B, TREML4, ZDHHC22, ZNF324

Column: 41419_2026_9000_MOESM1_ESM.pdf-93-HS3ST6
Genes (34): ABTB2, AGRP, CASKIN2, CEP76, COLEC12, CPLX4, CRLF2, DCLK2, DUS3L, FAM240A, FBXO21, GCN1, IL25, KPNB1, MRGPRE, MTMR11, MTRES1, NAT9, NIPA2, NPIPB7, OR5A2, OSMR, PNPLA2, PWWP2B, RABAC1, RPF2, RSAD2, SLC35G6, SYNJ1, TAGLN3, TLCD3A, TMEM238, USP32, WASHC2C

Column: 41419_2026_9000_MOESM1_ESM.pdf-94-CSDC2
Genes (36): ACP1, ACP3, ACSM1, ADGRF1, BHLHA15, CCDC107, CCDC88C, CHD7, CMTR2, COMMD6, DENND2C, DHX30, DNAH9, FOXO4, JAG1, LEFTY2, LEPROT, MYO9B, NANOS3, NMUR2, PAPOLG, PLEKHB1, PTCD1, PTPRG, RIMOC1, SFXN1, SMIM30, SYCP2L, TMEM225, TMX2, USP17L1, WDR33, WNT4, ZNF28, ZNF365, ZNF550

Column: 41419_2026_9000_MOESM1_ESM.pdf-95-CDC42BPG
Genes (35): ADISSP, ALAS2, ART5, BAX, BCL7A, CHIA, CRYBG2, DUOXA1, FAM107B, GPAM, GPR15LG, GRB7, GSN, H2BK1, HELZ2, HMGCLL1, KIF3A, NMBR, NOSTRIN, OTUD7B, PARVB, PCBP1, PHF20, PNMA1, PRKD3, PRSS38, RAD18, RGPD6, SEMA3B, SERP1, SH3RF2, SLMAP, SOX18, UQCRFS1, ZNF316

Column: 41419_2026_9000_MOESM1_ESM.pdf-96-CAMK2A
Genes (36): ADCK2, BEND3, C19orf85, CD5L, CEBPZOS, CHRNA6, CYP27A1, DUOX1, EBLN1, ECT2L, EGLN1, EPN1, FOXA1, FSCN1, HAT1, HAUS1, HYAL1, IFT22, JKAMP, LAMTOR4, LSMEM1, MARCOL, MB21D2, NEXN, NUTM2F, OR2H1, PEPD, PERCC1, PFDN4, PUF60, RAI2, RARRES1, SOX13, TFB2M, TLL1, UEVLD

Column: 41419_2026_9000_MOESM1_ESM.pdf-97-ADD3
Genes (36): ADAMTS7, AQP1, ASB3, ASB6, ATP5PB, BRS3, CEP97, CNGB1, CYP2A7, FLRT3, GALNT11, GDAP1, GHR, GLP2R, HMGXB3, HMSD, IL27, KCNE5, KLHDC8B, METTL24, MKX, MLLT11, MTRFR, NHLRC3, NPFFR1, NR2C2, PDGFA, RNPS1, RPP38, RPS5, SNCAIP, UPK1A, URM1, VSNL1, XAB2, ZNF451

Column: 41419_2026_9000_MOESM1_ESM.pdf-98-PLCZ1
Genes (36): ANGPT4, ARMC1, ARPIN, BNIP5, C1orf167, C4orf17, CD59, DAZL, DDX5, DNAH17, EPHB4, EXOSC6, FICD, HMX1, HSD17B7, KCNB2, MAMDC4, MICOS10, MT1A, NCKAP5L, PDCD6, PDZD7, PFKP, PPIAL4F, PTH1R, PUS10, PZP, SEMG2, STAC3, TBC1D22B, TRIM46, TRPM4, WASL, ZC2HC1C, ZNF423, ZNF667

Column: 41419_2026_9000_MOESM1_ESM.pdf-99-IL1R2
Genes (35): ACCSL, ALOX15B, C9orf152, CLDN1, CPA5, CXCR2, ERCC6L2, FBXL17, GALNT2, HPX, HSD3B2, INAFM2, MC2R, MLEC, MUC1, MYO1D, NDE1, NEU1, PLSCR3, PLXNB3, PPIB, PQBP1, PRR33, R3HCC1, RABGGTA, S100B, SEMA5A, SLF1, SPINT4, THAP6, TLCD2, TMEM176A, TMEM263, TPD52L3, ZNF449

Column: 41419_2026_9000_MOESM1_ESM.pdf-100-INPPL1
Genes (33): AKAP4, BUB3, C1QBP, CCDC152, CDK12, CISD2, CRELD2, GHRH, HAND2, HIGD1A, MCOLN2, NDUFB9, NUTF2, NXPH2, PAK1, PAK6, PPP1R14C, PRKX, PRM2, PTPN7, RAB41, RNF207, RPL34, S1PR2, SF3B5, SLC25A16, SRD5A1, TSR2, TYW1B, WDR13, ZBTB11, ZNF707, ZPLD1

Column: 41419_2026_9000_MOESM1_ESM.pdf-101-MAP3K11
Genes (35): ARK2C, ATP1B3, BCHE, BCL2L2, CEP126, CTDP1, CYP4F12, DNAJC30, FANCB, FEV, GATAD2B, HOXB8, HOXC5, HS3ST3A1, LEO1, MAD2L1, MAP2K3, MICU3, MKRN2OS, NDUFB8, NPIPB5, OR1R1, PARD6A, PLXDC1, PNLDC1, RAB17, RPRML, RPS27L, SGCZ, SINHCAF, SLC5A1, SMIM18, SSR4, TPI1, ZCCHC12

Column: 41419_2026_9000_MOESM1_ESM.pdf-102-CLEC4A
Genes (36): CCDC7, CLEC12B, COPZ1, CT55, FAM114A1, FAM217A, GP5, HELZ, JAG2, KCNJ3, LHX5, LSM10, LYPLA2, LYRM2, MACO1, MAP2K2, MOK, MTM1, NBPF9, NUDT21, OGFOD1, OOSP3, OR5K1, OTUD6A, PBXIP1, PCMTD1, PSMF1, RAPGEF4, SIX6, SLCO3A1, SNTB1, TIMM17B, TNFSF15, TOR4A, UBP1, ZNF852

Column: 41419_2026_9000_MOESM1_ESM.pdf-103-STS
Genes (36): AAR2, AKAP8, ANKRD53, ARID3B, BRD1, CDC14A, CFAP45, CHCT1, CRISPLD1, CYB5R1, DAPP1, DNAJC14, FGF11, FYRD1, JMJD1C, KIFBP, MGAT4A, NBEAL2, NCR2, NELFE, NRF1, OLFML1, OXGR1, PANX3, PCGF5, PITX1, PLA2G2C, POLR1H, RNF125, SLC75A1, TAF9, THAP1, TMEM74B, TRIM71, UGDH, ZNF280A

Column: 41419_2026_9000_MOESM1_ESM.pdf-104-PLAGL1
Genes (35): ADAM20, AHCY, ALDH8A1, AMER2, C1GALT1C1, CDO1, CSTPP1, CTAG2, DPP7, F8A3, FSTL5, GTPBP8, HBD, IRF2BP2, JMJD7, KRT20, KRT7, LBX2, LRG1, MYL5, NRG4, PFN1, PRM1, RTP5, S100A5, SAMD12, SCRT2, SETD1A, SLC25A43, SLC5A3, TMEM126A, TMEM41A, VAC14, ZNF669, ZNF773

Column: 41419_2026_9000_MOESM1_ESM.pdf-105-OR6K2
Genes (36): ACBD7, AMD1, ANKRD40, BOD1, CAND1, CDH9, CENPVL3, CNPPD1, COX14, DLX5, FAM237A, GUCA1C, INIP, LCN15, MIMS2, NARF, OR2F1, PCBP4, PECR, POTEH, RNF112, ROBO4, RRAGA, RTF2, SLC23A1, SPTSSB, TCF7, TMEM86A, TNK1, TOGARAM2, TPRG1L, TRIM69, TTC29, USP53, ZMPSTE24, ZNF844

Column: 41419_2026_9000_MOESM1_ESM.pdf-106-PROK1
Genes (35): ALS2, ASIC1, BCL7C, BNIP1, C5orf46, CFP, CHKA, CXorf65, EIF3A, ELANE, FGF16, GFM2, HOMER2, IRS1, LALBA, LRP1B, NACAD, NEMF, NIP7, NMB, NOMO2, PCDHGC3, PCLAF, PMP2, RO60, RPS6KB2, SBSN, SLC18B1, SLC4A11, SLC6A5, SMIM29, TMEM140, TRIM23, USP25, VGLL3

Column: 41419_2026_9000_MOESM1_ESM.pdf-107-GSDMD
Genes (36): AAK1, ALAS1, APCDD1L, B3GNT8, BPGM, C19orf12, C1D, CDK2AP1, CREBZF, CRY1, CRYZL1, DPYSL2, DYNLRB2, F3, FGR, FUBP1, HNRNPM, IQCM, JAK2, MCHR1, MPP1, PIK3R2, RBBP6, RTCB, SACS, SPNS2, TFAM, THRSP, TIMM22, TMEM45A, TP53I3, UBE2I, USP22, WASF2, ZNF230, ZNF524

Column: 41419_2026_9000_MOESM1_ESM.pdf-108-E2F7
Genes (36): ARL3, ATP2C2, BASP1, CDK5R2, CHPF, CPB2, CYFIP1, EGFL7, EMX1, FAABTP, FZD6, GATA2, GPANK1, GSTA2, H4C5, HMBOX1, KCTD1, LIMD1, LRP8, MFF, NEK2, NEK6, NFATC2, NIPA1, PLXNB1, PMAIP1, RPGR, SCYL1, SHC3, SOCS7, SON, SP140L, SPDYE1, TRIM62, TTI2, ZFTRAF1

Column: 41419_2026_9000_MOESM1_ESM.pdf-109-IGSF9B
Genes (35): A2M, BEND5, BGLAP, CADM2, CALCA, CALCOCO2, CD34, CDCA7L, CENATAC, EXTL1, FAM13A, FAM220A, FBXL18, GLYATL1B, HSPD1, MEF2D, NDUFB5, NDUFS5, NOX3, PDC, POU6F1, PRR15L, RABGAP1, SMIM42, SYNDIG1L, TAF1C, TMEM253, TP53TG3D, TSKS, TYW1, TZMP1, VENTX, VWA7, ZAP70, ZNF443

Column: 41419_2026_9000_MOESM1_ESM.pdf-110-SYDE1
Genes (34): AFG3L2, AHNAK, ATP6V1A, BLK, C1orf232, CCDC47, CGB3, CHAC1, CPNE8, CTR9, CYP26B1, DRAP1, EIF2S3B, FAM162B, GALNTL6, GNG12, GPR158, HMX2, IER5L, IFI6, IL1R1, ITPKB, KLK15, LGALS9, MPP2, ODAPH, RDH16, SLC2A4, SNX12, TCP1, TMEM209, TPP2, TRIM60, VIPR1

Column: 41419_2026_9000_MOESM1_ESM.pdf-111-PLEK2
Genes (33): ADAMTS17, ADGRB1, AMY2B, CCDC187, CDKAL1, CEP295NL, CLEC18A, EML6, EXOSC9, GDF9, LCMT1, LHX6, MEFV, NOL7, NUDT11, OCLN, OLIG1, OR5BS1, PSMA7, RANBP3, RHOXF2B, SHLD2, SIKE1, SLC9A1, ST6GALNAC4, TRIM50, UBE2QL1, UGT3A2, UST, VPS11, ZFYVE27, ZNF534, ZNF766

Column: 41419_2026_9000_MOESM1_ESM.pdf-112-UGT1A1
Genes (36): ADCY9, AGO4, CDCA4, CLEC10A, CMA1, DTL, FOXD4L5, GPR34, H3-3A, LIN28B, LRRC4B, MAFF, MAOA, NALF2, NICOL1, NR4A1, OR2A25, PIGW, PTRHD1, RDH5, RFTN1, RPS6KA5, SAP30L, SERPINB6, SFRP1, SLC25A31, SLC3A2, SMARCD1, SMLR1, SRGAP1, TAF1, TCL1B, WNT3A, ZNF503, ZNF713, ZNF880

Column: 41419_2026_9000_MOESM1_ESM.pdf-113-ZHX3
Genes (36): ATF7IP2, B4GALT5, BLOC1S1, BMPR1A, C16orf96, CCDC192, CERK, CES4A, CHMP1B, CNIH3, DPP8, EIF3H, FFAR4, HDAC7, IFNAR1, IQCJ, JMJD6, MDM4, MED29, MSL1, MSMO1, OR8B8, OSTN, PKD1, PRKCZ, QPCT, RTL3, SKOR2, SPTLC1, TMEM169, TMEM35A, TNS3, TSFM, VTA1, XPO1, ZNF287

Column: 41419_2026_9000_MOESM1_ESM.pdf-114-PLSCR2
Genes (36): ADAM12, AGO2, BORCS8-MEF2B, CAPN13, CASC3, CD84, DRD2, FCF1, FPR2, FRMD5, GOLGA6D, GPX1, HCRTR2, IRAK3, KIFAP3, MNS1, NECAB1, NFKBIA, NSMCE3, OMA1, OR10G3, OR2A1, PINX1, PLXNA4, SCARF1, SLC12A7, SLC25A1, SLC35G3, SLC9A4, SLFN12L, SNRNP200, SNX32, SYT17, TOP2B, TSN, ZNF675

Column: 41419_2026_9000_MOESM1_ESM.pdf-115-KIAA1191
Genes (36): ABCA13, BMP8B, CKAP2L, DCLK3, DDX49, ERBB4, FBXL22, GATA6, GLRA3, HSFX1, KANSL3, LEMD3, MARCHF8, NMUR1, PIERCE1, PIK3C3, PTCD3, RALGDS, RETREG1, RIIAD1, RPE, SLC38A1, SOHLH1, SPON2, STAT1, TEX55, TPSB2, TRAFD1, TSC22D3, TTYH3, UGT3A1, WIF1, ZNF236, ZNF579, ZNF654, ZNF727

Column: 41419_2026_9000_MOESM1_ESM.pdf-116-ZKSCAN2
Genes (36): ALKBH5, ASPHD1, C8orf89, CCDC54, CCPG1, CWC15, CYREN, DBN1, ESM1, FBXO31, FSAF1, GADD45B, GBA1, GLG1, H3C2, HOXB4, LRRC71, MASP2, NDUFA13, NR2C1, PAX9, PBOV1, PCYOX1, PDILT, RGSL1, RNPC3, SCUBE2, TATDN3, TIMCC, TMEM31, TTC6, U2SURP, URGCP, USP50, ZC3HAV1, ZNF827

Column: 41419_2026_9000_MOESM1_ESM.pdf-117-RNASE4
Genes (36): ARHGEF18, AVPR1A, CHRDL2, CLIC1, CLTRN, CXCL12, CYC1, DHRS2, ERVW-1, GDI2, GOLM2, HECW2, LDOC1, MOG, MPZL1, MUC17, OGDHL, OOEP, PGBD1, POC1B-GALNT4, POLR2A, PRKAA1, PSORS1C2, RAP1GDS1, REV3L, RTP1, SCAF11, SESN1, SF1, SLC35F3, SNX7, SOX30, TAPT1, TBC1D2, TBL1Y, TMED8

Column: 41419_2026_9000_MOESM1_ESM.pdf-118-NFIC
Genes (35): AIMP1, ARFGEF3, BOD1L2, BTBD9, CAPN11, CMTM8, DHRS9, EGFL6, FCMR, GAB1, GDF5, HARS1, HHLA1, HP1BP3, HSD17B13, IL12A, KNDC1, MIA, MORN2, MYBPC3, OPN3, OR6K6, RAB39A, RC3H2, RHEX, SDE2, SNORC, SOCS4, TBC1D26, TIPRL, TNP2, TRIB1, WDR47, ZHX1, ZWILCH

Column: 41419_2026_9000_MOESM1_ESM.pdf-119-AC091167_6
Genes (35): AVIL, BCL2L15, CCL17, CPQ, DDX59, ELP1, EPHA8, FAM53A, FKRP, GAST, GPR75, GRIN3A, JPH3, MAGI3, MAPK11, MEI4, MSL2, NCK2, OR52K2, OS9, PI16, PLD5, PRKAR2B, PRRX1, RADX, RAMP1, REEP3, SETBP1, SLC22A13, SP140, TRAM1L1, VCAM1, WEE2, ZNF569, ZNHIT1

Column: 41419_2026_9000_MOESM1_ESM.pdf-120-SYT8
Genes (36): ACTL7A, ADGRE5, CETP, DEUP1, DNAJC4, DRC11L, EDN3, ERAP1, FAM161B, GCNT3, HEXIM1, HMG20A, IER5, IGSF10, KLRC4, KPNA7, LBX1, MAP3K5, MAP4K4, MRPL3, MYL12B, NFE2L1, NFKBIE, PFKFB4, PLA2G4C, POLDIP2, RAB11FIP5, RIPPLY1, SLFN13, SMPD1, SV2A, TAF4, TAF5L, TEKTIP1, USP45, VSIG8

Column: 41419_2026_9000_MOESM1_ESM.pdf-121-YIPF2
Genes (36): ACACB, AKT1S1, B9D2, CERS5, CKMT1B, DDAH1, E2F4, EWSR1, FRMD1, FXYD7, FYB2, GNGT1, H3-5, KLHL36, LGI2, LRRC19, MED13, MYO1E, NKIRAS2, PPIH, PROM1, PTK7, RAD21L1, RCOR3, RELL2, RSKR, RTRAF, SAXO1, SH2D3C, SHISA6, TLX1, WDR81, WHRN, YIPF6, ZDHHC24, ZNF487

Column: 41419_2026_9000_MOESM1_ESM.pdf-122-CWC25
Genes (36): ADORA2B, ALDH3A1, APLF, ARAF, BEST2, BHLHE41, BSPRY, CDKN2C, CNTNAP4, COL4A4, DGKA, EBP, EI24, FA2H, FRY, GAR1, GPR176, HOXB13, KIAA2013, NDUFS7, NOMO3, NUF2, PDCD7, PENK, RAMP3, RHOH, RPL28, RPS17, SLTM, TAS1R1, TKT, TMEM59L, TTLL13, ZFC3H1, ZMIZ2, ZNF134

Column: 41419_2026_9000_MOESM1_ESM.pdf-123-AK8
Genes (35): ADM5, AMPH, AMZ2, ASNS, ATRNL1, BTBD6, DUSP18, EIF4EBP3, EML5, FAM174B, FAM81B, FOXD3, GSTK1, HMOX2, HSD11B2, INO80, LMNB1, MTX3, NBPF20, NPR3, OR13C3, PCK2, PPP6R3, PRRC1, PSG8, RWDD1, SLC45A4, SPATA31F1, TBC1D3B, TMC4, TMEM61, TNFRSF1A, TOPBP1, UGGT2, YY1AP1

Column: 41419_2026_9000_MOESM1_ESM.pdf-124-TBC1D13
Genes (36): AAGAB, AMER3, BMP8A, CEACAM7, DCUN1D4, DHX58, EED, FGFRL1, HYAL3, LPA, LRRC3, MCC, MED10, METTL16, MRPL21, NGDN, NIPBL, NOL4L, NPIPB4, POLE4, PTGIR, RAB40C, RBMXL3, RNF225, SCO1, SPATA18, SPI1, SURF1, TBC1D5, TCEAL5, TMEM230, TMEM237, TUBGCP5, UBTD1, ZIC3, ZYX

Column: 41419_2026_9000_MOESM1_ESM.pdf-125-UNC79
Genes (36): ADI1, AKAP14, ANKDD1A, AURKAIP1, CCNB2, CCNE1, CEBPZ, DNAJA1, DNAJC2, ETS2, GAL3ST2, GALM, GNLY, HES4, ICE1, ISL1, LYST, MRPL33, NFATC1, NFKBIZ, NPEPPS, PNMA6A, PRDX5, RNF152, SLC35G2, SVEP1, TAOK1, TG, TKTL1, TMPRSS11F, TNRC6C, TSPYL1, UBE2D4, USP42, ZMYM2, ZUP1

Column: 41419_2026_9000_MOESM1_ESM.pdf-126-FAM9B
Genes (36): ANXA6, CACHD1, CCDC9, CNGA4, CYP4F8, ELOVL4, FZD7, GALE, GALNT7, GCHFR, HBG2, HGS, IGFBP7, IMMT, KCNK5, LAMP5, LAYN, LILRB5, LRIT2, MAN2B1, MT1G, NIM1K, OR3A1, OR8S1, PPP3R2, PRX, PTS, RNF166, SDR16C5, SELENOF, SMIM20, SPACA5, TEKTL1, TMEM156, TRA2A, ZCCHC18

Column: 41419_2026_9000_MOESM1_ESM.pdf-127-ACTR8
Genes (35): ADAM22, ATR, BARHL2, BEND7, CCDC63, CELA1, CLEC5A, CLN8, EMC9, FBXW4, FNIP2, GHSR, H3C13, HGF, HOXC4, HOXD8, LYPD1, LYPD6B, MAP7D2, MVK, OR10H1, PAPOLB, PPEF1, PPP1R14B, PRM3, PRSS1, RARB, RDH8, S100A14, SLC67A1, STYX, TM2D2, TRPM8, VPS33A, ZNF776

Column: 41419_2026_9000_MOESM1_ESM.pdf-128-SCML4
Genes (36): ATG4A, CFHR5, CLPTM1L, CYBB, DELE1, DMGDH, FAM9C, FITM1, GARIN5B, GATA4, HCAR1, HECTD2, JTB, KIT, MDH2, MIEN1, MTIF2, NGFR, NPTX1, OPN4, PCDHA3, PNMA8B, POFUT1, PRSS23, RASAL3, RBM8A, SERPINA10, SERPINB5, SLC25A26, SPRY3, SUCLA2, TBX20, TRAM2, ZBTB26, ZNF528, ZNF808

Column: 41419_2026_9000_MOESM1_ESM.pdf-129-UBL4A
Genes (35): ADARB2, ALPK3, CACFD1, CGB2, CIAO2A, CLPP, CPNE6, DNTT, FAM117B, FCER1A, FCGBP, GBP4, LSM5, MAGED4B, MSANTD3, MSTN, MT-CYB, NRBP2, PAGE2, PTPN13, SH2D6, SLC2A13, SMIM15, ST8SIA1, TCEAL7, TMEM190, TNRC18, TSPAN1, TTL, TXNL4A, UBB, USP38, ZBTB17, ZCCHC4, ZNF33A

Column: 41419_2026_9000_MOESM1_ESM.pdf-130-RBBP8NL
Genes (35): ANKRD52, BICRA, CDON, CEACAM3, CHRNA2, CLCN6, COMMD3, DDX24, DNM1L, F13A1, FRAT2, FTL, HEATR3, HEBP2, HOMER1, IP6K3, KATNA1, KLF12, LYSMD2, MRC2, MRPL55, MYL7, NRCAM, PHLPP1, PHYHIPL, PIN1, PPAN, RUMY1, SLC6A19, SYCP1, UGT2B7, VNN2, WSCD1, ZC3H6, ZNF628

Column: 41419_2026_9000_MOESM1_ESM.pdf-131-DEFB1
Genes (36): ACVR1C, BBS4, BDKRB1, CALHM5, CIMAP2, DDTL, EOLA2, FUT4, H2AC16, H3C6, IDS, IFIT2, ITGB1BP1, ITGB6, LURAP1, MED1, MED25, MNMIP1, MRPS30, MUC12, MYOM3, PAK3, POFUT2, PPP1R7, PTPRD, RETN, S100A3, SAE1, SERP2, SLC30A4, SUMO4, TLR6, TMEM242, TUBE1, ZNF718, ZSCAN23

Column: 41419_2026_9000_MOESM1_ESM.pdf-132-APELA
Genes (33): ACTN1, ASIC5, CAMK2D, CAPN7, CHIC1, CLSTN2, CP, DOP1B, EIF3E, EPRS1, GABRA2, HEG1, HOXB6, L1CAM, LYPLAL1, MRGBP, MYH9, MYOCD, NPL, NUDT16L1, PAIP2, RNF141, RRN3, SDHC, SERPINB1, SIT1, SLC2A5, TMSB15B, TSPAN8, TYW3, VIM, ZDHHC3, ZNF219

Column: 41419_2026_9000_MOESM1_ESM.pdf-133-LRRC66
Genes (36): ANKLE2, BID, BMP7, C2CD2L, CA12, CELF6, CPN1, DENND2B, FAM194C, FUT5, GLRX2, GUCD1, HAP1, INMT, KCNJ9, KLC3, KRT81, LGALS9B, LITAFD, MAP6D1, MMP2, MS4A15, MSH3, NDUFAB1, NR0B2, NUDT15, OR51D1, PAGE1, PDPR, PKMYT1, PLK1, PPM1L, RHOBTB1, SMG8, TSPAN33, YIPF4

Column: 41419_2026_9000_MOESM1_ESM.pdf-134-TPBG
Genes (36): ARMH2, BBIP1, CABLES2, CDH4, CDKN3, CHCHD3, CSF1, DNALI1, DYNC1I1, EDDM3A, EHBP1L1, ERBIN, FLT4, FXYD1, GRIK1, HJURP, HLA-G, KIF13B, MT2A, NEIL3, NLGN1, PARK7, PCDHA13, PGAM1, RPL26L1, SDHD, SLC6A8, SOAT2, TMED10, TMEM144, TMIGD3, TMT1A, UGT2A1, ZNF12, ZNF335, ZNF480

Column: 41419_2026_9000_MOESM1_ESM.pdf-135-H4C12
Genes (36): ACOX1, ADGRF4, ARL6IP5, ASZ1, C16orf46, C9, CBX6, CENPS-CORT, DCAF12, DENND1B, DRAM2, DYNLT5, G6PD, KLRC1, LRRC53, NLGN4Y, NLRP7, NUTM2E, NXNL1, OR14J1, OR5AS1, PEX14, PPP1R35, PSG1, RAG1, RAP1GAP, RTN2, SAGE1, STARD3, TBXA2R, TIGD2, TPRX1, UAP1, UROC1, WDR17, ZNF354C

Column: 41419_2026_9000_MOESM1_ESM.pdf-136-AREG
Genes (36): AGR3, ATP2B3, BRD9, BTNL2, DACH2, DTX3, FGF5, FZR1, GABBR1, GAL, GJB1, GLYCTK, H2BC3, ILKAP, IRF4, KLHL29, MB, MRE11, NDRG2, P4HA1, PRND, RAB34, RTP2, S100P, SLC17A1, SOX1, TBXAS1, TLE5, TMEFF1, TRPC4AP, TTC33, UBAP1L, USO1, VPS37B, ZNF839, ZNF845

Column: 41419_2026_9000_MOESM1_ESM.pdf-137-CRLS1
Genes (35): ACTR2, ADGRG4, ASF1A, BSDC1, C19orf53, DOCK9, G2E3, GRB10, HR, IL17RA, KITLG, LYAR, MARCHF6, MDGA1, MICAL1, MRPS18C, NBL1, NKTR, NUDCD2, OR10A5, OR2AE1, OR4K13, OXER1, PITPNC1, PPIF, PTPRN2, RPL36A, SCGB2A2, SGCG, SMIM40, TCEAL2, TRIM34, YOD1, ZFAND2A, ZP1

Column: 41419_2026_9000_MOESM1_ESM.pdf-138-SNX16
Genes (36): ABCB6, ADRA2A, ASGR2, CENPW, CHRM1, CLOCK, CPAMD8, CRB2, FRG2B, GPR101, H2BC12, HACE1, HDDC2, HDGFL1, HUWE1, INF2, INTS12, KRT74, MMP27, MXD3, NUCKS1, NUCLEOLIN, OR2A14, PDCD2, PLEKHG3, PPT1, RBX1, RIMKLB, RTL8C, SCYGR4, SLC17A9, SLC30A2, TAF12, TEX54, TMEM273, ZP3

Column: 41419_2026_9000_MOESM1_ESM.pdf-139-CSPP1
Genes (36): ACSM2A, ALKBH7, APAF1, CD320, CDK3, CDK5, COL1A2, CPXM2, DEPDC5, DOCK7, GALNT9, GINS3, HS6ST3, IFI27, KIF16B, MAP1LC3C, MRPL11, NRDE2, OR2K2, OR56B4, PCDHA6, PCDHA7, PGLS, PTPN20, PTPN3, RANGAP1, RPIA, RPL26, SLC18A2, SSTR3, ST3GAL4, SUPV3L1, TPST1, WDR36, WFDC10B, ZC3H12A

Column: 41419_2026_9000_MOESM1_ESM.pdf-140-OR8A1
Genes (34): C1orf116, C4orf54, CBLIF, CFAP144, CNP, CTXN1, CYP4F3, DHX36, GOLGA8A, HSDL2, HSPB1, IQSEC3, LYPD8, MAP10, MDH1, MGAT4D, MICAL3, PDAP1, PPM1F, PRSS16, PSMB10, PTH, REXO1, SLC39A5, SPATA31F3, ST6GALNAC2, STARD10, SYCN, SYT1, TGFB3, TGM7, TMEM52B, ZNF227, ZNF512B

Column: 41419_2026_9000_MOESM1_ESM.pdf-141-CFD
Genes (36): ABCG1, AKR1B10, ATG2B, AVPI1, C4orf50, CALHM6, CD300LB, CES5A, CHLSN, CILK1, CNOT6, FPR1, HES6, LY6G5B, MTFR1, NMT2, NPSR1, OVCH1, PARN, PHETA2, PRUNE1, RALBP1, RAPGEF5, RPS28, SCMH1, SKAP2, SLC28A1, SLC5A8, SP100, SPIC, SRY, SYT9, TMEM121B, XKR9, XPO6, ZNF121

Column: 41419_2026_9000_MOESM1_ESM.pdf-142-TYK2
Genes (36): AMPD3, ANKRD34A, AP1M1, ASB2, C1orf185, C6orf52, CCDC170, CLEC17A, EHF, FH, GOLGA6C, GPAT2, HOXD9, ID1, KCNRG, LAP3, LARP1B, MDM2, MED13L, NAP1L2, PHF21B, RAB31, RABL6, RAN, RNF157, RPS19, SMG7, SPEGNB, SYN3, TBC1D10A, TRPM5, VSIG10L, YIF1B, ZNF142, ZNF319, ZNF362

Column: 41419_2026_9000_MOESM1_ESM.pdf-143-USF2
Genes (36): AGAP1, ANKRD13C, ANKRD9, ATP5MC2, CACTIN, CELSR2, COL26A1, CRB3, CST7, ECPAS, EIF2S1, FBXL13, GH2, GPX8, H2AC6, ICA1, IZUMO4, MAP2K7, MRPL37, PIM2, PRDM9, PSMD7, PTTG1, RAB11FIP4, RAD51AP2, RASA3, REN, SKIDA1, SLCO2B1, SPARC, SPEM2, SPEN, STON1-GTF2A1L, SYNPR, WNT2, WSCD2

Column: 41419_2026_9000_MOESM1_ESM.pdf-144-GAPDHS
Genes (36): AKNAD1, ATF1, C1QTNF7, C2orf72, CMBL, COL4A6, CTSF, EP300, GOLGA8N, GSC2, GYS2, H1-5, H2BC11, H2BC18, H3C7, HYOU1, IFIT1B, KIF1A, LRP12, MOB3B, NOG, OPLAH, OR2D2, PAM16, PIERCE2, POU2AF1, PTN, REST, SAT2, SDR42E2, SERPINH1, TMEM217, TMPRSS11B, TPM4, ZIM3, ZNF57

Column: 41419_2026_9000_MOESM1_ESM.pdf-145-ZMYM5
Genes (35): AGBL3, B3GALNT2, CLGN, CNTF, CPA4, EBI3, GDF2, GJC3, GLIS3, HOATZ, HTR3B, INHBC, KCNK16, LST1, MANEA, MAP4K2, MED21, MTX1, NPC1L1, NYAP2, OLIG2, PARP11, PDPK1, PHF24, PRDX4, RBM20, SFSWAP, SLC23A2, SNTA1, SUCO, TMEM68, TRIM37, ZIC5, ZNF337, ZSCAN1

Column: 41419_2026_9000_MOESM1_ESM.pdf-146-OBSCN
Genes (36): ABHD15, AHI1, ANKAR, BEX5, BOD1L1, CHCHD7, CIDEA, COPS9, CPO, DPY19L1, DRC12, FDX2, GARRE1, GRIA2, HELLS, KCNK1, LENEP, MAPK1IP1L, MDFIC, MRPL40, NDUFS2, NENF, PCDHGB2, PFKM, RBAK, SCYGR2, SEC61A2, SLC25A37, SPOCK1, TMEM131, TRAPPC1, TRIM22, TUBGCP2, UPK3BL2, VSIR, ZNF684

Column: 41419_2026_9000_MOESM1_ESM.pdf-147-NUDC
Genes (36): ABL2, ADAM23, B3GAT1, CFAP77, CGAS, COX7A2, DTX2, FAM149A, FGF10, GADL1, GPR141, GTF3C4, HNF4G, IGFALS, IGFBP3, LCOR, MED4, MINDY4B, NMU, P2RX3, RGR, RIMBP2, RPS6KA4, SCTR, SEBOX, SF3B2, SH3TC1, TMCO2, TMEM94, TMPRSS3, TNFSF13, TRAK1, TXK, XRCC1, ZNF418, ZNF527

Column: 41419_2026_9000_MOESM1_ESM.pdf-148-SNAP29
Genes (34): ACOT7, ATP5PF, ATP6V1C1, CAPNS2, CD22, CEP170, CPA3, EDDM3B, FAM24A, GOLGA8B, GPC6, GPN3, H4C11, KRT2, KRTAP10-11, LARS2, MAP3K20, MZT1, NR1H4, OR2C3, OSBPL10, POLR2C, RAC3, RAE1, RENBP, REPS2, RNF103, RPS15, SCPEP1, TMEM164, TMEM236, TMEM47, WDR20, ZFP1

Column: 41419_2026_9000_MOESM1_ESM.pdf-149-PCCA
Genes (35): ABCC1, ADAMTS4, AFF2, ANXA9, ARIH1, C11orf58, CCDC188, CDRT4, CTF1, DPEP1, EPHA2, FADS3, FBXO9, GGCX, ITSN2, LY6K, NEDD4, NPIPB13, P2RX5, PCDHA2, PIKFYVE, PLEKHH2, PLN, POLG, RFNG, SCRT1, SLC25A14, SMKR1, SRBD1, SSRP1, SUPT16H, TAP2, TMC6, TNFAIP1, USF1

Column: 41419_2026_9000_MOESM1_ESM.pdf-150-SOX4
Genes (36): AARD, ABHD8, ADORA1, ATF6, BACH2, BBOX1, CCDC87, CCIN, DPP4, FRG2, GNG13, IRGM, KATNB1, KBTBD4, KLHL40, MAPK8IP1, MEOX2, NCR3LG1, NOCT, NR1D1, PAMR1, PARP6, PCDHA8, POLR2G, PPIG, RAPGEF2, RUFY4, SLC9B1, SNURF, SRSF7, STEEP1, SYNRG, TIRAP, TLR7, ZNF318, ZNF615

Column: 41419_2026_9000_MOESM1_ESM.pdf-151-EYA1
Genes (35): ACAD11, APOA2, ASPHD2, CCDC85A, CEACAM21, CPTP, CTSZ, DNAAF6, EFNA4, EIF1B, FXYD6, GABRP, H2AC21, H2BC5, KIR2DL4, LHX2, MAB21L3, MRPL46, MZT2B, NEGR1, NSD1, NTS, OR52A5, PNPLA6, RFX4, RP1L1, SAPCD2, SCYL2, SPDYA, TMOD2, UBE2Q1, UBR3, UGT1A7, ZNF229, ZNG1B

Column: 41419_2026_9000_MOESM1_ESM.pdf-152-ZBTB37
Genes (36): ARHGAP15, ARID4B, BFSP2, CAP1, CFAP68, DSTYK, ECI2, GALNTL5, GCSAML, GOLGA6L10, GOLGA8K, KCNJ14, LPIN2, LRRC36, MTERF2, MTERF3, NDUFB11, NFKBIL1, NHSL2, NUP205, PACSIN3, PCDHA5, PLA2G4B, PPP1R10, PROCR, SLC12A1, SLCO5A1, SMIM32, SNRPA, SNRPD1, STATH, TFAP2A, UBL5, VMA21, XRCC4, ZCCHC10

Column: 41419_2026_9000_MOESM1_ESM.pdf-153-SHISA9
Genes (36): ASB13, ATF7, CDC42EP1, CNBD2, COL23A1, CRTAC1, DGKZ, DMAC2, DUSP26, EDF1, EIF2B1, ELFN2, G3BP1, GCK, GCNT7, GPR84, GPR85, JAK3, LIFR, MCAT, MEAK7, NHLRC2, OR2V2, PCDHA12, PCDHGC5, PLA2G12B, PLA2G4A, PUDP, SLC35F1, SPATA12, TCEAL1, TMEM82, TNIP3, UPP2, VAX2, ZNF611

Column: 41419_2026_9000_MOESM1_ESM.pdf-154-IDH2
Genes (33): ABHD17B, ARHGEF1, CCL23, CRYBB2, ERAP2, EXOC3, FAM153A, FAM177A1, GCH1, GCKR, HES7, HTR3C, KHNYN, MARK4, MUC19, NEK3, NRN1, OR2A42, PCOLCE, PRAF2, RNF103-CHMP3, RPA3, SENP5, SMIM7, SUGP2, SYNGR4, TACC3, TEX13D, TMEM69, TPMT, TRAF4, TVP23A, ZNF350

Column: 41419_2026_9000_MOESM1_ESM.pdf-155-UNC5C
Genes (35): ANAPC10, ARC, ATP1A4, C10orf53, CAPZB, COX20, CTSH, DPY19L2, EIF5B, ELK1, FAM50A, GARIN1A, GOLGA6L22, GRXCR2, H2AC14, HSBP1L1, IDH1, IL32, KRTAP10-3, KY, MLLT3, NLRP4, ONECUT3, PABPC5, PTGER3, REP15, RHOG, SLC10A5, SNX24, SPDYE21, TBC1D28, TMEM191B, TUBB, UCHL5, ZNF154

Column: 41419_2026_9000_MOESM1_ESM.pdf-156-PHF23
Genes (35): AADAC, ADCY1, ANAPC16, BRD10, CAT, DHCR7, DYNLT4, EPGN, FAS, FLT3, GOLGA6L7, GPATCH3, GRK1, IL20RA, IMPA2, IQCE, JADE3, JMJD8, KCNK13, KCTD5, LRRC3B, METTL23, MISFA, MYL10, NID1, NOTCH1, PRELID2, PSG4, RPS6KC1, SYNE1, SYNGR2, TLX3, TXNDC16, ZFX, ZSCAN18

Column: 41419_2026_9000_MOESM1_ESM.pdf-157-AC008687_4
Genes (36): ADAM32, ATP4A, AUP1, BACE2, BAG4, BCL2L12, CDKL4, CNOT11, CYP3A7, DHX15, FAM163B, FGFR4, GCNT1, GOLGA8M, GPR19, HLX, IGFBPL1, KLK11, MOSPD3, MSC, NFKBIB, NPDC1, OR4K17, OR6C4, OR6P1, OST4, PANK3, PIGG, PROX1, SLC22A9, SPATS2, SULT1C3, TBCB, TRIM52, UPF2, USP18

Column: 41419_2026_9000_MOESM1_ESM.pdf-158-MBNL2
Genes (36): ACHE, AIFM1, AMBP, AP3B1, BAIAP2L1, CACNA2D3, CFI, CIMIP5, CLCN5, DYNC1LI2, EIF2AK2, GPR18, IL17F, ISOC1, KCNK18, KHDC3L, MAFA, NECTIN4, NOD1, OTP, PCDHGC4, PER2, PLTP, PRAP1, PSG5, RBKS, RILPL2, RTL9, SEPTIN2, SLC2A14, SLC35F2, SLC5A11, SLC7A1, SMIM31, SPMIP11, SYCE1

Column: 41419_2026_9000_MOESM1_ESM.pdf-159-TMBIM6
Genes (35): C19orf81, C4orf36, CORO7, CPSF3, CUX2, DDN, EIF3L, EIF4E, EPYC, FBLN1, FBN1, FBXO22, FSTL1, GTF2A2, ITGAE, LCA5, LEKR1, MT1H, NAP1L1, NECTIN1, NKX3-2, NR4A3, PDZK1IP1, PRTFDC1, PSME1, SEZ6L, SMIM36, SPRED2, TUBD1, UPF3B, VAMP2, WDSUB1, YAP1, ZNF562, ZNF574

Column: 41419_2026_9000_MOESM1_ESM.pdf-160-ANKRD36C
Genes (36): ACKR3, ATP11C, BIRC5, BKGD, C2orf76, CBFB, CLIC2, CREB3L2, CTSD, DNAAF1, FBP1, FGF9, FOXP4, GJA10, GMEB1, GPR108, H2BC13, H2BC7, H3C10, HOXB9, LRRC57, MOGS, OSBPL9, PKP2, PRSS54, PTPRF, RABGEF1, SNX19, STON2, SULT1A3, THPO, TLE1, UBQLN2, XRN1, ZFYVE9, ZIM2

Column: 41419_2026_9000_MOESM1_ESM.pdf-161-RMND1
Genes (35): ADM, CABP1, CCDC90B, CCNL1, CDK5RAP2, CELF2, CLEC2A, COA8, CUTC, DNASE2, EXO1, GLB1L3, GOLGA6L9, H2AC11, H2BC8, HNRNPA3, KDM4E, KLF18, LCTL, MTHFD2, OLAH, PAX8, PITPNM1, PKM, POTEI, PSMA3, RGS16, SDHA, SEC16A, SLC39A7, SLC6A16, TRIM14, USP15, VSX1, ZGLP1

Column: 41419_2026_9000_MOESM1_ESM.pdf-162-ITGA4
Genes (34): AKR1B1, ARHGEF16, ATP6V1G1, ATP8B2, BORCS6, BSX, CA5A, CA9, CCDC197, CDC20B, ERCC8, ERI1, HASPIN, HBG1, HCST, KYAT1, MMRN1, MZT2A, OR6N1, PCDHA11, PPP1R42, PRG2, PROSER3, PSME4, PTGR3, RHBDL3, SGCA, SGPL1, SLC25A3, ST8SIA4, VWA5B1, YY1, ZMAT1, ZNF101

Column: 41419_2026_9000_MOESM1_ESM.pdf-163-MRAP2
Genes (36): AIFM3, ASB4, BEX3, C8orf76, CALML6, CAMSAP3, CAPN8, CD3G, EFNA5, FOXJ1, GBP5, GOLGA8J, HNRNPUL2, HPGDS, ITSN1, KCNC3, LRRC26, LRRC43, MYH10, MYL9, NIT1, OGN, OR2V1, PAQR4, PBRM1, PGD, RAC2, RAG2, SACK1D, SELENOK, SLC44A1, TAS1R3, TBC1D9B, TMED7-TICAM2, TRIL, TSPAN2
